Paper: PMC9710014
Source: Rummagene, which extracts columns of genes from supplementary tables. Genes are given as human symbols even where the study used another organism, and not in the table's order.

Column: 12876_2022_2535_MOESM2_ESM.pdf-12-symbol
Caption: Supplementary Material 2. Supplementary Table 1. Differentially expressed lncRNAs between high-TMB and low-TMB groups in the TCGA-PAAD cohort
Genes (47): ABHD17C AP1S3 APCDD1L ASPH CDCP1 CNNM4 DKK1 DSG3 EFNB1 EPB41L1 ERO1A FAM3C FLNB FOXL1 H2BC5 IL20RB ITGA6 KRT6A LAMA3 LDHA LMO7 LPCAT4 MALL MBOAT2 MEAK7 MET MGLL NET1 PCDH1 PDE4C PERP PGK1 PKM PLCD3 PTPRR RHOF S100A2 SACK1A SACK1H SEMA4B SERPINB5 SLC2A1 SLK SMURF1 SOWAHC TMBIM1 TNNT1

Column: 12876_2022_2535_MOESM2_ESM.pdf-13-PLEC
Caption: Supplementary Material 2. Supplementary Table 1. Differentially expressed lncRNAs between high-TMB and low-TMB groups in the TCGA-PAAD cohort
Genes (47): ABTB2 AFAP1L2 AHNAK2 ANLN ARHGAP32 B3GNT5 BAIAP2L1 BCL2L1 CA12 CD58 CHMP4C CMTM1 COL17A1 ECT2 EPHX4 FGD6 H1-0 H2BC12 HAS3 HK2 HMGA2 IFI27 INF2 IRAK2 ITGA3 ITGB6 KCNK1 LAMB3 LY6E MCU MMP28 P2RY2 PITX1 PKP3 PLAC8 PPARG PRKCI PYGB RIOK3 SAMD9 SLC35F2 SMAD3 TM4SF1 TMC7 TNFRSF21 TRIP10 ZNF488

Column: 12876_2022_2535_MOESM2_ESM.pdf-14-ANXA2
Caption: Supplementary Material 2. Supplementary Table 1. Differentially expressed lncRNAs between high-TMB and low-TMB groups in the TCGA-PAAD cohort
Genes (50): ADAM9 AMIGO2 ANO1 ASAP2 B3GNT3 BCAR3 BIK BMAL2 CDH3 CEP55 DDX60 DOK4 E2F7 EPHA2 ERBB2 EREG ESRP1 EZR FSCN1 GJB3 GREB1L H3C10 H4C9 HS3ST1 INPP4B ITGA2 JUP KRT16 LAMC2 LDAF1 LFNG MROH6 MYEOV MYOF NT5E OAS1 OASL OCIAD2 PARD6B PLEK2 PPP1R3G PTK6 RARG RNF39 SDCBP2 SH2D3A SLC5A3 TCF7L2 TUFT1 XDH

Column: 12876_2022_2535_MOESM2_ESM.pdf-15-FRMD5
Caption: Supplementary Material 2. Supplementary Table 1. Differentially expressed lncRNAs between high-TMB and low-TMB groups in the TCGA-PAAD cohort
Genes (49): ADAMTSL5 CD55 CDK1 CKLF CLTB CTSV DDIT4 DNAH3 EGLN3 F2RL1 FOXQ1 GJB5 GPR39 GPRC5A H2AC6 HELZ2 HSPA6 IGF2BP2 IGF2BP3 IL1R2 IQANK1 IRF6 KCP KLF5 KPNA7 KRT19 KRT7 LDLR LETM2 LGALS3 MST1R NGEF NOG P3H2 P4HA1 PLCB3 PLS1 PRELID2 RHOD RRAS S100A4 SEC14L2 SLC13A5 SLC6A8 SPIN4 TBX6 UGT1A10 VILL WNT7B

Column: 12876_2022_2535_MOESM2_ESM.pdf-16-TMPRSS4
Caption: Supplementary Material 2. Supplementary Table 1. Differentially expressed lncRNAs between high-TMB and low-TMB groups in the TCGA-PAAD cohort
Genes (45): ABLIM3 ALDH3B1 APOL1 ARHGAP27 ASPHD2 BEAN1 C1orf116 CAV2 CDA CSTB EFNA3 FA2H HES2 HRH1 ITGB4 KLHDC7B KLHL30 KRT13 LPCAT2 LRRC8A LY6D MAFF MECOM NFE2L3 OAS3 OSBPL3 PLK1 POU2F3 PRC1 PROM2 PRXL2B PTGES RAPGEFL1 REPS2 RNF223 S100A10 SDC1 SRD5A3 STEAP3 TP63 TRIM7 UHRF1 WNT7A XRCC4 ZNF185

Column: 12876_2022_2535_MOESM2_ESM.pdf-17-ADORA2B
Caption: Supplementary Material 2. Supplementary Table 1. Differentially expressed lncRNAs between high-TMB and low-TMB groups in the TCGA-PAAD cohort
Genes (44): ABHD2 ANKRD22 ANXA3 BUB1B CAPRIN2 CEMIP DSG2 DUSP4 FERMT1 GALNT5 GJB4 GNA15 GRB7 H1-2 HKDC1 HSPB1 ITPR3 KCNN4 KIF23 KRT17 LIPH MAL2 MCM10 MICAL2 MPZL2 MXD1 NHS NMB PHLDA1 PKP1 PLAAT3 PLAU PLEKHA7 PPP1R13L PPP1R1C PRR15 RHBDL2 RHPN2 SDC4 SDR16C5 SLC20A1 SMOX TGFA TSPAN1

Column: 12876_2022_2535_MOESM2_ESM.pdf-18-CREG2
Caption: Supplementary Material 2. Supplementary Table 1. Differentially expressed lncRNAs between high-TMB and low-TMB groups in the TCGA-PAAD cohort
Genes (46): ALS2CL ANGPTL4 BHLHE40 CABP4 CAPN5 CDC6 CGN CKAP2L DCBLD2 DLGAP5 EFNA5 ESPN FGFBP1 HJURP HPDL IGFBP3 IL1RAP IL1RN JPT1 KIF18A KIF20A LOXL2 LY75 MYH14 NPR3 PLAT PLBD1 PLEKHN1 PRSS22 S100A11 S100A16 SCUBE3 SERINC2 SH2D4A SLC16A1 SLC16A3 SLC39A4 SMAGP SPTBN2 TINAGL1 TMEM92 TNFRSF10A TONSL TOR4A TRIM54 UNC93B1

Column: 12876_2022_2535_MOESM2_ESM.pdf-19-HIST3H2A
Caption: Supplementary Material 2. Supplementary Table 1. Differentially expressed lncRNAs between high-TMB and low-TMB groups in the TCGA-PAAD cohort
Genes (48): ACSL5 AGRN AK4 ANXA8L1 ARL14 B4GALNT3 BMP4 C3orf52 CELSR1 CMPK2 COL7A1 CORO2A COXFA4L3 DHRS9 DIAPH3 FOSL1 GPR87 HMGA1 IGSF9 KIF14 KNL1 MISP MKI67 MTMR11 NAGS NR1D1 NR1I2 OAS2 OVOL1 PHLDA2 PLAAT2 PLLP PMAIP1 POLQ PPM1N PTPRH PTPRU RTN4R SLC45A3 SLCO4A1 TFAP2A TJP3 TNFRSF12A TNFSF9 TP73 TPX2 TRIM29 TSPO

Column: 12876_2022_2535_MOESM2_ESM.pdf-20-DNAH2
Caption: Supplementary Material 2. Supplementary Table 1. Differentially expressed lncRNAs between high-TMB and low-TMB groups in the TCGA-PAAD cohort
Genes (48): ACY1 ADAM8 ADGRG6 ADM ANXA1 ANXA10 APOBEC1 BST2 CBLC CD109 CENPF CYP2B6 F3 FUT3 GCKR GSDMB HILPDA IGFBP6 IHH IL17RE IRX5 KRT5 LYPD3 MELTF MNMIP1 MUC1 MUC16 MUCL3 OPLAH PBK PCSK6 PLAAT4 PPFIA4 PPL PPP1R14D PRR11 RFLNA SFTA2 SLC52A3 SLC9B2 SOX21 SPRR1B TBX15 TMEM38A TNS4 TRIM16 TSPAN8 VSTM5

Column: 12876_2022_2535_MOESM2_ESM.pdf-21-CDC20
Caption: Supplementary Material 2. Supplementary Table 1. Differentially expressed lncRNAs between high-TMB and low-TMB groups in the TCGA-PAAD cohort
Genes (45): ADAM28 ATP8B3 C19orf33 CAPN8 CARD11 CLDN1 CLDN23 CLIC3 CRABP2 CYP27C1 CYP2S1 ELF3 EPPK1 FOXC2 GCNT3 IQGAP3 LEMD1 LRFN4 MELK MKRN2OS MLPH MMP1 NEK2 NIPAL1 PAQR5 PLA2G10 PLAUR PLOD2 PNPLA3 PODXL PRDM8 PRSS21 PSCA RAPH1 SEMA3B SIM2 STK31 STYK1 SULT1C2 TK1 TOP2A TRNP1 UBE2C VSIG10L WFDC3

Column: 12876_2022_2535_MOESM2_ESM.pdf-22-CATSPER1
Caption: Supplementary Material 2. Supplementary Table 1. Differentially expressed lncRNAs between high-TMB and low-TMB groups in the TCGA-PAAD cohort
Genes (47): ACKR4 ADAP1 AREG ASPM BAIAP2L2 BLACAT1 CCNB2 CDKN2A CEACAM1 CYP2C18 EFNA1 FOXM1 FRRS1 FSIP2 GABRE GDPD2 GJB2 GJC2 ID1 IFIT3 INAVA ITPKA MMEL1 MSLN MUC4 MX2 MYOM3 NMU OTX1 PCDH7 PKMYT1 PRSS12 RASAL1 RTKN2 SCEL SCNN1A SH3RF2 SLC7A11 SLC7A5 SPINK5 SULT1E1 TFCP2L1 TGFBI TMC5 UPK3B VSIG2 ZNF365

Column: 12876_2022_2535_MOESM2_ESM.pdf-23-IFIT1
Caption: Supplementary Material 2. Supplementary Table 1. Differentially expressed lncRNAs between high-TMB and low-TMB groups in the TCGA-PAAD cohort
Genes (44): ABCC3 AMN ANK1 ANXA8 ARL4D CA9 CALB2 CEACAM5 CHAC1 CLDN18 CLDN4 COX6B2 CRYBG2 CXCL14 EPHB6 EPS8L1 EVPL FOXD2 GPT GRHL1 GRHL2 H2BC21 KLK10 LIPM MAPK15 MUC17 MX1 NQO1 POF1B RPL39L S100A6 SACK1B SEMA7A SFN SLC16A4 SLC60A1 SP6 STRIP2 STX19 TFAP2C VSIG1 WNT5A XKR9 ZBED2

Column: 12876_2022_2535_MOESM2_ESM.pdf-24-SLC22A3
Caption: Supplementary Material 2. Supplementary Table 1. Differentially expressed lncRNAs between high-TMB and low-TMB groups in the TCGA-PAAD cohort
Genes (46): ACER2 ADGRF1 ADGRF4 ALDH3A1 ATG9B B3GNT7 BARX2 CEACAM6 CHST6 COL11A1 CTSE CYP2W1 EPS8L3 FER1L6 G0S2 HHIP HSD17B2 IGSF9B ISG15 KRT80 LGR6 LRRN1 LYNX1 NECTIN4 PCDHGB2 PERM1 PGGHG POU5F1 PRSS8 PSORS1C1 SIGLEC15 SLC17A9 SLC23A3 SLC44A4 SLC6A14 SLC9A3 SLPI SNAI2 SNCG SYTL5 TMEM45B TNNC2 TRIM15 TRIM31 UPK1B WNT11

Column: 12876_2022_2535_MOESM2_ESM.pdf-25-SUGCT
Caption: Supplementary Material 2. Supplementary Table 1. Differentially expressed lncRNAs between high-TMB and low-TMB groups in the TCGA-PAAD cohort
Genes (42): ABCA12 ADAMTS12 AGMO ALDH3B2 C4BPB COL12A1 CSTA CYP3A5 CYP4F11 DQX1 DUOXA1 EDAR FIBCD1 FN1 GPR35 GRIN2D HCAR1 HOXA13 HP HSPA1A HTR1D HYAL1 IFI6 INHBA KANK4 MACROD2 MMP11 NXF3 PAX8 PI3 PTHLH RHOV S100P SACK1E SERPINB2 SIX1 SLC38A5 SLC6A20 SUCNR1 SULT1B1 TNFSF11 ULBP2

Column: 12876_2022_2535_MOESM2_ESM.pdf-26-WNT10A
Caption: Supplementary Material 2. Supplementary Table 1. Differentially expressed lncRNAs between high-TMB and low-TMB groups in the TCGA-PAAD cohort
Genes (49): AGR3 ALDH1L1 BIRC7 BTNL8 CAPN9 CARNS1 CDHR2 CES3 CLMB CNTNAP2 COL10A1 CP CXCL17 CYP2C9 DUOX2 DUOXA2 FGG GABRP GRP HOXA10 IFI44L IGFL2 KBTBD12 LRRC15 LRRC66 MUC5AC NLRP2 NRG3 PADI1 PCSK9 PHGR1 PLPP4 PTGS2 SHH SLC14A1 SLC24A2 SLC26A9 SRMS ST6GALNAC1 SYT12 SYT8 TFF1 TFF2 TMEM238L TNNI2 UGT2B7 VGLL1 VSTM2L WFDC2

Column: 12876_2022_2535_MOESM2_ESM.pdf-27-CST6
Caption: Supplementary Material 2. Supplementary Table 1. Differentially expressed lncRNAs between high-TMB and low-TMB groups in the TCGA-PAAD cohort
Genes (49): AFF3 ANK2 AP3B2 APLP1 ATP1A2 BSN CACNA1A CACNA2D2 CACNB2 CELF3 CHRDL2 CLGN CNIH2 DPP6 FAM222A GPX3 INA IQSEC3 KCNB1 KIF5C KL MSI1 NAP1L2 NAP1L5 NCAM1 NOVA1 PGM5 PIK3C2G PPP1R1A RADX REEP2 RIMBP2 RTN1 RUNDC3A SCN3B SESN1 SFRP1 SNAP25 SNAP91 SPTBN4 SYP SYT4 TCEAL2 TMEM179 TMEM63C TSPAN7 UNC13A UNC79 VWA5B2

Column: 12876_2022_2535_MOESM2_ESM.pdf-28-FCMR
Caption: Supplementary Material 2. Supplementary Table 1. Differentially expressed lncRNAs between high-TMB and low-TMB groups in the TCGA-PAAD cohort
Genes (48): ACACB ADGRG5 ARNT2 ATOH8 BEX1 CAMK2B CDK5R2 CDO1 CPLX2 CXXC4 DIRAS1 DUSP26 EML6 FAM184A FMN2 GIMAP7 GKAP1 GNAO1 GNG2 GPR162 GPRASP1 GRIK5 IL24 INSM1 KIF5A MPP2 MTMR7 NANOS1 NFASC OGDHL OTUD7A PACSIN1 PAK3 PDZD4 PHACTR1 PTPRN RIC3 SCG2 SERPINF2 SEZ6L SNPH SOCS2 SPTB SSTR2 SVOP UCHL1 UNC80 ZNF540

Column: 12876_2022_2535_MOESM2_ESM.pdf-29-GNG7
Caption: Supplementary Material 2. Supplementary Table 1. Differentially expressed lncRNAs between high-TMB and low-TMB groups in the TCGA-PAAD cohort
Genes (44): ARHGEF26 BEX4 CALY CCR7 CD22 CD79B CYFIP2 DLG2 ELMO1 EPM2A GALNT8 GNAZ ICA1L MAPK8IP1 MMRN1 MTURN NECAB2 NOVA2 NPR1 NUAK2 PCSK1 PPM1K PPP1R16B PRKCB PRLR PTX3 RAPGEF4 RASGRP2 RFX6 RFXAP RIPOR2 RND2 RTL5 SCML4 SGSM1 SLC4A8 SLCO5A1 ST18 STAT4 TMEM170B VAMP2 ZFP3 ZNF667 ZNF671

Column: 12876_2022_2535_MOESM2_ESM.pdf-30-FAM107A
Caption: Supplementary Material 2. Supplementary Table 1. Differentially expressed lncRNAs between high-TMB and low-TMB groups in the TCGA-PAAD cohort
Genes (50): ABCC8 ADCY1 AMPH ARSG ARX ATP1A3 BCL11A CARMIL2 CBX7 CDIP1 CHRDL1 DIPK1B DTNA EFR3B ELAVL4 ERO1B FXYD6 GALNT16 GHR GIMAP1 GLCCI1 GPRIN3 GRIA3 IGF1 INKA2 ISL1 KCNJ3 LHFPL4 LRRC10B MAPK10 MAPT MVB12B NEURL1 NKX2-2 RAB3C RASD1 SCG3 SCG5 SELL SLC26A11 SLC29A4 SLC38A4 SMAP2 SORCS1 SRSF12 TMEM178B TMOD1 TNFRSF13C TSPAN33 ZNF582

Column: 12876_2022_2535_MOESM2_ESM.pdf-31-ACAP1
Caption: Supplementary Material 2. Supplementary Table 1. Differentially expressed lncRNAs between high-TMB and low-TMB groups in the TCGA-PAAD cohort
Genes (45): ADGRV1 ANKRD44 APBB1 ATRNL1 BCL2 BEX2 C21orf58 CD36 CD99L2 CELF2 CORO2B CPE DRC3 EPB41L3 EVL FAM53B FBXL16 FBXO10 FGF14 GIMAP8 HLF ITK KIAA0319 KIF1A MAMLD1 MARK1 MTUS2 NFATC2 NRXN1 P2RY8 PAX6 PDK4 PEMT PIPOX RET RGS9 RHOH SCARA5 SEC11C SLC25A53 SLC8A2 TAL1 TRAF3IP3 TSPYL2 USP51

Column: 12876_2022_2535_MOESM2_ESM.pdf-32-LINC00957
Caption: Supplementary Material 2. Supplementary Table 1. Differentially expressed lncRNAs between high-TMB and low-TMB groups in the TCGA-PAAD cohort
Genes (46): ABCA5 ABCA8 AKNA ARHGAP15 ARHGEF15 C7 CAMKK1 CCND2 CD48 CHL1 CPEB1 CYB561D1 CYB5D2 DNAJC18 DNAJC6 DPH1 DYNC1I1 GIMAP6 GPR135 GRAP2 KCNJ11 KCNN3 MAGEE1 MAGEH1 MAPK8IP2 MPZ NLRC3 PNMA8A RAB9B RCAN2 RIMS2 SALL2 SDK1 SEMA3G SLC25A27 SNX22 SOBP TENT5C TMCC2 TMEM59L TMEM88 TMOD2 TSPAN11 UNC119B WSCD1 ZMAT1

Column: 12876_2022_2535_MOESM2_ESM.pdf-33-LY9
Caption: Supplementary Material 2. Supplementary Table 1. Differentially expressed lncRNAs between high-TMB and low-TMB groups in the TCGA-PAAD cohort
Genes (46): ADH1B ASPA ASPNAT CAND2 CBX6 CD200 CD79A CERKL CERS4 CLEC10A CNR1 COQ10A ELOVL4 ENPP2 FAM110D FAM117A FAM78A GPR171 GPRASP2 ICAM3 IKZF1 KATNAL2 KCNH2 KCNJ6 KSR2 MAP4K1 NEXMIF NLRP1 NRCAM OSR1 RCSD1 RELN S1PR1 SETBP1 SH2D3C SLC7A2 SYT7 TAMALIN TDRP TP53INP1 TUB USP27X WASF3 ZAP70 ZC3H12D ZNF594

Column: 12876_2022_2535_MOESM2_ESM.pdf-34-TMX4
Caption: Supplementary Material 2. Supplementary Table 1. Differentially expressed lncRNAs between high-TMB and low-TMB groups in the TCGA-PAAD cohort
Genes (43): ADA2 ANGEL1 CACNA1H CADM3 CCDC69 CD1D CD37 CD5 CLEC1A DSCAML1 EFNB3 ELAPOR1 F10 FBLN5 GGTA1 GNAL IKZF3 ITGA7 ITM2A KLKB1 KLRB1 MAP6 MAP7D2 MS4A1 NLGN4X NT5M PDE2A POU2F2 PRKAR2B PRKN PTPRS RASAL3 SCAMP5 SLC22A17 SLC46A1 SLC9A9 SLIT3 SSTR3 TBC1D10C TDRD6 TESPA1 WDR17 WNT4

Column: 12876_2022_2535_MOESM2_ESM.pdf-35-PCSK2
Caption: Supplementary Material 2. Supplementary Table 1. Differentially expressed lncRNAs between high-TMB and low-TMB groups in the TCGA-PAAD cohort
Genes (48): AGTR1 AKAP6 AQP7 ATP1B2 ATP2A3 B4GAT1 CAVIN2 CD247 CEP126 CFAP70 CHGA CIRBP EID2B ELAC1 EMCN FAM120C GC GCH1 GNG4 GSTA4 IL33 INSYN1 IRF4 JAKMIP2 LIFR LRRC4B NIPSNAP3B NRROS PACRG PIM2 PREX1 PRRT3 RAB26 RASGRF1 RUBCNL SCGN SCN1B SIT1 SLA2 SLC43A2 SRPX TMEM150C TNFSF8 TRIM9 UBE2QL1 USP2 WDFY4 ZNF471

Column: 12876_2022_2535_MOESM2_ESM.pdf-36-LONRF2
Caption: Supplementary Material 2. Supplementary Table 1. Differentially expressed lncRNAs between high-TMB and low-TMB groups in the TCGA-PAAD cohort
Genes (45): ABCA10 AGT ARHGAP9 ASTN2 ATP6V0E2 BACH2 BAIAP3 BEND5 CCL21 CD27 CLEC3B CXCL12 EBF1 FABP4 FHL1 FLI1 GPM6B HCLS1 IL10RA KBTBD8 KCNMA1 KLHDC1 LGI2 LYVE1 MCOLN3 NACAD NBEA PBX3 PEG3 RASIP1 RBP7 RPH3AL SGSM2 SH2D1A SHE SLC25A34 SLC8A1 STXBP1 SYNE1 SYNGR1 TMC8 TMT1A TUNAR ZNF660 ZSCAN18

Column: 12876_2022_2535_MOESM2_ESM.pdf-37-ATP8A1
Caption: Supplementary Material 2. Supplementary Table 1. Differentially expressed lncRNAs between high-TMB and low-TMB groups in the TCGA-PAAD cohort
Genes (45): ABCA9 ABCC9 ADGRL1 APOLD1 BEX5 C16orf89 C1QL1 CADPS CD28 CHGB CLIP3 CNKSR2 CORO1A CRMP1 DES DLG4 EDA EDNRB FOXP2 FSD1L FZD4 GAD2 GAPT GIMAP4 GNB3 HSPB6 IRAK1BP1 KPNA5 LMO3 NCALD NGFR NRSN2 PCBP3 PCSK1N PLIN4 PPP1R3E RFX2 SASH3 SLC23A2 SLC6A17 SLC7A8 SYNE3 TZMP1 VGF ZNF441

Column: 12876_2022_2535_MOESM2_ESM.pdf-38-U91328_2
Caption: Supplementary Material 2. Supplementary Table 1. Differentially expressed lncRNAs between high-TMB and low-TMB groups in the TCGA-PAAD cohort
Genes (42): ANGPTL1 C14orf132 CA8 CCDC3 CCM2L CD3E DOCK10 FGFBP3 GAB3 GJD2 GPAM IL16 JAM2 KCNK3 KCTD12 LIMD2 LRP2BP LYRM9 MAN1C1 NAP1L3 NCF1 NXPE3 PALMD PDE3B PSD QDPR RAMP2 RAMP3 RASSF2 REV3L RGL1 RNASE6 SAT2 SELP SLAMF1 STAG3 TOM1L2 TRAF1 TSPOAP1 TTLL7 ZIK1 ZNF10

Column: 12876_2022_2535_MOESM2_ESM.pdf-39-GPC3
Caption: Supplementary Material 2. Supplementary Table 1. Differentially expressed lncRNAs between high-TMB and low-TMB groups in the TCGA-PAAD cohort
Genes (49): ACVR1C AMIGO1 ARHGAP25 ARHGAP30 CACNA1D CACNA2D3 CCL2 CD226 CD3D CD6 CHI3L2 CHST10 COL14A1 CPT1C CXCR4 CYSLTR1 DENND2A ELL2 ERG FAM110B FCN3 FDCSP FITM2 GPM6A GRK3 HLA-DOB HSPB8 IFFO1 IL11RA JAK3 LHX6 LY6G5C MAFB MAP2 MYCT1 NFATC1 PMM1 POU2AF1 PPP2R2B RAP1GAP2 SCRG1 SMAD9 SOWAHA TLE2 TMPRSS6 TOGARAM2 WNK4 ZNF135 ZNF382

Column: 12876_2022_2535_MOESM2_ESM.pdf-40-ZFP82
Caption: Supplementary Material 2. Supplementary Table 1. Differentially expressed lncRNAs between high-TMB and low-TMB groups in the TCGA-PAAD cohort
Genes (46): ACKR1 APOH B9D1 C17orf107 CXCR6 DPY19L2 EGFL7 EPHX2 FAM167A FCRL5 FGD3 FREM1 GDAP1 GSTM2 HSD17B14 KCNK16 KCNT2 KLHL6 LRRC37A3 MAN1A1 MPP1 MYRIP NAPB NKX6-1 NME5 OGN OLFM1 PDE1C PDE4B PIK3R5 PPP1R3F PRIMA1 PTPRC RBP5 ROBO4 SLC16A12 SOX17 TAGAP TEK TMED8 TNXB TRAM1L1 TRO WAS ZDHHC15 ZNF132

Column: 12876_2022_2535_MOESM2_ESM.pdf-41-WDR7
Caption: Supplementary Material 2. Supplementary Table 1. Differentially expressed lncRNAs between high-TMB and low-TMB groups in the TCGA-PAAD cohort
Genes (47): ADCY5 ARFGEF3 ART4 BTK CD3G CD96 CLSTN2 CR1 CXCL13 EBI3 ESR1 FAM13C FAM169A FGF13 GPD1 GZMK ITGAL KCNJ5 LCP1 LRRN2 MEDAG MLXIPL MPEG1 NCOR2 NDRG4 NPAS3 NTRK3 PARP15 PCDHB5 PGBD5 PRRT1 PTGDS PTPRN2 RNF150 SCN7A SLC35F3 SOX5 ST8SIA1 STAB1 TGFBR3 TIAM1 TMEM131L TTLL6 TUSC3 TVP23A VAT1L ZNF853

Column: 12876_2022_2535_MOESM2_ESM.pdf-42-UBASH3A
Caption: Supplementary Material 2. Supplementary Table 1. Differentially expressed lncRNAs between high-TMB and low-TMB groups in the TCGA-PAAD cohort
Genes (48): ADD2 ADGRG2 ASB2 ASXL3 BIN2 CCL19 CCR4 CD7 CLU CYYR1 DDC DIPK2B DPEP2 ECSCR FAM171B FILIP1 FNBP1 FOSB GALNT13 GPS2 GYPC HEPACAM2 IPCEF1 LMO2 NEGR1 PALD1 PCLO PELI3 PIK3CD PTGFR RNF180 RTN4RL1 SCIMP SELE SERPINI1 SFMBT2 SIRPG SPEF2 SPOCK2 SRGAP3 TCTN1 TIGIT TOX TSPYL4 TTYH2 UCN3 USHBP1 VASH1

Column: 12876_2022_2535_MOESM2_ESM.pdf-43-MICU3
Caption: Supplementary Material 2. Supplementary Table 1. Differentially expressed lncRNAs between high-TMB and low-TMB groups in the TCGA-PAAD cohort
Genes (43): ADAMTS1 ADCYAP1 ANXA6 AOAH BHLHE22 CADM1 CCDC181 CCR2 CD2 CD52 CD69 CFP CLSTN3 CSF2RB CUBN DZIP3 FAM124A FGF12 GRIK3 HDC IL7R IQCN KCND3 MADCAM1 MMP24 MYO3A NEUROD1 NRXN3 ODAD4 OSBPL6 PLA2G4C POU6F2 PRUNE2 RGS11 RGS4 SCN4B SRCIN1 ST8SIA3 TMEM273 TPPP TTYH1 ZNF429 ZNF569

Column: 12876_2022_2535_MOESM2_ESM.pdf-44-CSRNP3
Caption: Supplementary Material 2. Supplementary Table 1. Differentially expressed lncRNAs between high-TMB and low-TMB groups in the TCGA-PAAD cohort
Genes (51): ABCA3 ALPL BCAM BCHE BHMT2 BRSK1 CCR5 CD180 CD72 CD8A CTTNBP2 DNAH6 F8 FMC1 GABRB3 GAMT GPR155 GYG2 ID4 ITPR1 KCNJ8 LAT2 LDB2 LPL LTB MYEF2 MYH3 NYAP1 OTULINL P2RY13 PCDHB4 PHYHIPL PLCL1 PLP1 QPCT RHOJ SCD5 SERPINA6 SMARCD3 SPRN STARD9 STK33 SV2B TBC1D9 TMEM132C TMEM198 TMEM74B TTR VENTX VTN ZBTB16

Column: 12876_2022_2535_MOESM2_ESM.pdf-45-SAMHD1
Caption: Supplementary Material 2. Supplementary Table 1. Differentially expressed lncRNAs between high-TMB and low-TMB groups in the TCGA-PAAD cohort
Genes (49): ABAT ARG2 ARHGEF6 BMP5 CABP7 CAPS2 CASS4 CDH19 CEP15 CNRIP1 CYTH4 CYTIP EBF3 ECRG4 GMFG KANK3 KRABD3 LGI4 LRP3 MFAP4 MFNG MOB1B MPPED2 NAALAD2 NCKAP1L PARVB PDE8B PLD6 PRICKLE2 PRKCQ PTN RAB36 RAI2 RASSF4 SAMD11 SEMA6D SERP2 SLA SLC25A45 SNRPN ST6GALNAC3 ST8SIA4 TASL TLL1 TMEM100 TMEM156 TMEM255A ZDHHC11B ZNF737

Column: 12876_2022_2535_MOESM2_ESM.pdf-46-RAB37
Caption: Supplementary Material 2. Supplementary Table 1. Differentially expressed lncRNAs between high-TMB and low-TMB groups in the TCGA-PAAD cohort
Genes (48): ABCB1 ADAM33 ADGRD1 APBA1 ARVCF ASB9 ATP8B2 BMP6 C1orf162 CALHM6 CBFA2T3 CHST9 CST7 DOCK2 DOCK8 DPT EBF2 FAXC FIGN FKBP11 FLT3 GADD45G GAS2 GPR65 HHEX KCNK17 MAGEL2 MAP1B MEF2C MMP19 MZB1 NLRP3 PARVG PI16 PREX2 RGMA S100B SDK2 SNCA SNX20 SP140 SV2A SYN1 TMTC1 TRMT9B VAV3 ZFP28 ZNF154

Column: 12876_2022_2535_MOESM2_ESM.pdf-47-NAPSB
Caption: Supplementary Material 2. Supplementary Table 1. Differentially expressed lncRNAs between high-TMB and low-TMB groups in the TCGA-PAAD cohort
Genes (49): A1CF ABHD14A ADAMDEC1 ADAMTS3 ADRB2 ARMH1 C5 CARMIL3 CCL4 CD38 CD53 CES1 CLEC4E DIRAS3 DOCK3 EBF4 EDARADD EMID1 FGB GAP43 GCNT4 GIPR GPIHBP1 KCNIP2 KDR KLHL13 LEPR LYL1 MAGI2 MERTK MS4A7 NALF2 NPM2 NR4A3 PARM1 PATL2 PLA2G2A PLEK POPDC1 PSTPIP1 SEMA6A SESN3 SHISAL1 SLAMF6 SLC5A9 SPARCL1 TMEM61 TMEM86B ZNF497

Column: 12876_2022_2535_MOESM2_ESM.pdf-48-CCDC184
Caption: Supplementary Material 2. Supplementary Table 1. Differentially expressed lncRNAs between high-TMB and low-TMB groups in the TCGA-PAAD cohort
Genes (42): ADAMTSL3 ATP8B4 BOC C17orf100 CACNA2D1 CD1C CIROZ CTNND2 FAM171A2 FLRT2 GFRA1 HVCN1 INMT KCTD16 KIF12 LILRB5 LPAR1 MDGA1 NES NTRK2 PCDH17 PDCD1 PDE7B PLCXD3 RASL10B REC8 RGS18 RNF157 SCN8A SHISAL2B SLC1A2 SNAI3 SORBS1 SPIB SRRM3 SSR4 STMN3 SYNM SYNPO2 SYT5 TENT5A VLDLR

Column: 12876_2022_2535_MOESM2_ESM.pdf-49-TNFAIP8L3
Caption: Supplementary Material 2. Supplementary Table 1. Differentially expressed lncRNAs between high-TMB and low-TMB groups in the TCGA-PAAD cohort
Genes (42): ABCA6 ABCB4 ACSL1 BRSK2 CD1E CD320 CGNL1 CIMAP3 COL21A1 CTLA4 DOK3 ENAM FAM47E G6PC2 GNA14 GPR34 IGFN1 IGSF1 IL2RB IL6R LILRB1 MATK MYO1F NTN1 PGR PPP2R3B PROX1 QRICH2 RPS6KA6 RSPO3 SCGB2A1 SLC30A8 SLC45A1 SNCAIP SPEG SUSD4 TCAF2 TIPE2 TRPC4 TSNAXIP1 UBAP1L ZNF467

Column: 12876_2022_2535_MOESM2_ESM.pdf-50-AC004803_1
Caption: Supplementary Material 2. Supplementary Table 1. Differentially expressed lncRNAs between high-TMB and low-TMB groups in the TCGA-PAAD cohort
Genes (48): ANXA2R BAALC BANK1 CA11 CADM4 CALCRL CCDC40 CCL5 CD209 CDH22 CEACAM21 CES4A CH25H CLEC2D CR2 DCLK1 ECHDC3 EPHB1 EVI2B FAIM2 FOLR2 ITGA8 KIF26A KLHDC9 LIN7B LIPE LRRK2 MCOLN2 MS4A6A NEFH NKG7 NPTX2 NUCB2 PAPPA2 PDZK1 PLA2G5 PLXNA4 PODXL2 PRF1 PRG4 PRPH PTGER3 PTP4A3 PTPN7 SAA1 SEC31B TMEM38B ZNF366

Column: 12876_2022_2535_MOESM2_ESM.pdf-51-SLC38A11
Caption: Supplementary Material 2. Supplementary Table 1. Differentially expressed lncRNAs between high-TMB and low-TMB groups in the TCGA-PAAD cohort
Genes (42): ABI3BP ADAMTSL1 AIF1L AOX1 APBB1IP B4GALNT4 CACNB4 CFD CTSW CYP1B1 CYSLTR2 ESRRG FAM20A GLP2R GPR173 HGF HMCN2 IAPP IL21R IL6 INPP5D ITGA4 LCP2 LRCH2 LY86 MGP NCF4 PCDH9 PLD4 PLEKHB1 PWWP3B RAB3A SELENOP SMIM10L2A SPN ST6GALNAC5 SUSD3 SYPL2 SYT11 SYT16 TLR7 TP53I13

Column: 12876_2022_2535_MOESM2_ESM.pdf-52-PPFIA3
Caption: Supplementary Material 2. Supplementary Table 1. Differentially expressed lncRNAs between high-TMB and low-TMB groups in the TCGA-PAAD cohort
Genes (46): ADAM23 ADCY2 AKAP7 ATP8A2 CD8B CFAP184 CIITA CPNE5 CSF1R CYP39A1 DNAH7 ELOVL2 ENTREP2 FHL5 FXYD2 GASK1A GREM2 HCST ITIH5 KCNG1 KIRREL2 KLHDC8A KLRD1 KMO KNDC1 LILRA5 LILRB2 LRFN1 NPHS1 PKNOX2 PLPPR4 PRR29 RADIL RGS17 RNFT2 RYR2 SERPINA1 SERPINE2 SERPINF1 SST TM6SF1 TNFRSF19 TUBB2B VWDE ZDBF2 ZNF385D

Column: 12876_2022_2535_MOESM2_ESM.pdf-53-JSRP1
Caption: Supplementary Material 2. Supplementary Table 1. Differentially expressed lncRNAs between high-TMB and low-TMB groups in the TCGA-PAAD cohort
Genes (45): ADAMTS16 ADAMTS8 ADAMTSL2 ANKRD33B APLNR BTNL9 C3orf70 CCL4L2 CDK5R1 COL23A1 CPS1 DAAM2 DCDC2 EVI2A FCER1A FPR1 FYB1 GPR183 HLA-DOA IL33R JCHAIN KCNAB1 KCNC3 KCNK2 KLF15 LMOD1 MEOX2 MYO1G NKX2-3 NRG1 PDE6B PLN SAMSN1 SLC18A2 SLC1A7 SLIT2 SVEP1 SYNGR3 TENM2 THBS4 TIMP4 TMEM236 TWIST2 WNK2 WT1

Column: 12876_2022_2535_MOESM2_ESM.pdf-54-GALNT17
Caption: Supplementary Material 2. Supplementary Table 1. Differentially expressed lncRNAs between high-TMB and low-TMB groups in the TCGA-PAAD cohort
Genes (41): ADH6 ALDH1A1 AQP1 CDX2 CFAP43 CHRNA3 CKB CLTRN CMKLR1 CRISP3 CRYAB CX3CR1 DHRS2 DLK1 EDN3 FGL2 FMO2 FRMPD3 GHRL GRB14 GREB1 JAML KCNJ2 LCN12 MRAP2 MRGPRF MS4A4A NEXN NRN1 OLFM2 P2RY1 PNMA2 PRR36 RGN SBSPON SFRP4 SIGLEC8 SLC2A2 TFEC TMEM119 VIP

Column: 12876_2022_2535_MOESM2_ESM.pdf-55-PEG10
Caption: Supplementary Material 2. Supplementary Table 1. Differentially expressed lncRNAs between high-TMB and low-TMB groups in the TCGA-PAAD cohort
Genes (35): ADRA2C BNIP3 C3 C6 CCDC80 CCL3 CD84 CFAP91 CNN1 CRYBA2 CSF3R DACH1 DNAJC12 DPYSL4 FBLN1 GFI1 GPR27 GUCY2C GZMA HOGA1 IGSF21 MEOX1 PDZD2 PIK3CG RAB3B REEP1 S100A1 S1PR4 SIGLEC10 SLC16A9 SMOC1 STC2 TMEM130 TMEM132B UGT2B15

Column: 12876_2022_2535_MOESM2_ESM.pdf-56-PAIP2B
Caption: Supplementary Material 2. Supplementary Table 1. Differentially expressed lncRNAs between high-TMB and low-TMB groups in the TCGA-PAAD cohort
Genes (38): ABTB3 AK5 ALKAL2 C16orf54 CCL11 CHRM3 CLDN3 CNTN1 COL28A1 CPLX1 DPEP1 ECEL1 EEF1A2 ERLN FGF7 GFRA3 GPR37 HBA2 HS3ST2 INS KCNJ16 LGALS2 LRRC55 MAMDC2 MASP1 MFSD6L MS4A8 NMNAT2 PAH PPY PTPRZ1 SAA2 SGCA SIGLEC14 SLC17A4 SSTR1 TMEM151A VNN2

Column: 12876_2022_2535_MOESM2_ESM.pdf-57-HPN
Caption: Supplementary Material 2. Supplementary Table 1. Differentially expressed lncRNAs between high-TMB and low-TMB groups in the TCGA-PAAD cohort
Genes (21): ACE2 ACTG2 ANPEP APOBEC2 CCL17 CEACAM7 CELA3B CFTR CILP DACT2 ERP27 F11 GCG HBB IGFALS IGLL5 REG3G SLC38A3 SLC4A4 TMED6 WSCD2
